Source: Rummagene, which extracts columns of genes from supplementary tables. Genes are given as human symbols even where the study used another organism, and not in the table's order.

Genes (11): LYAR TBK1 CDK5RAP2 OFD1 RBFOX2 RAF1 NGDN MFN2 CLN6 CEP85 KRAS
Column: fimmu-13-773191.nxml--ZIKV_protein
Caption: key host factors that mediate ZIKV neuropathogenesis discussed in this review are listed in **Table 1**  Host factors that mediate ZIKV neuropathogenesisCapsidLYARNGDNNS2ANS3CEP85OFD1NS4ANS4BCLN6CENDIRBFOX2TMEM41bNS5CDK5RAP2TBK1NS4A/NS5UnknownMFN2

Paper: PMC8966389
